Paper: PMC9977688
Gene lists read by software from the paper's tables and supplementary files (Rummagene). Names were converted to human gene symbols, whatever the organism studied; row order is not kept.

Column: 41586_2023_5726_MOESM5_ESM.xlsx-G_phenotype_snp-GENE
Caption: sample size of individual pairs included in each group is reported in Supplementary Data **3.A**  Raw data of other types of analyses
Genes (8): DHCR7, GRM5, HLA-C, LCT, OCA2, SLC22A4, SLC24A5, SLC45A2
